Paper: PMC10859432
Gene lists read by software from the paper's tables and supplementary files (Rummagene). Names were converted to human gene symbols, whatever the organism studied; row order is not kept.

Column: DataSheet_1.docx-0-Table_S1_DDR_genes_and_functional_pathways
Genes (8): ATR BRCA1 MRC1 MSH6 BRCA2 WRN BLM MUTYH

Column: DataSheet_1.docx-0-Table_S1_DDR_genes_and_functional_pathways_1
Genes (8): MSH6 RAD51D FANCI PALB2 BRIP1 CHEK2 ATR MRE11

Column: DataSheet_1.docx-0-Table_S1_DDR_genes_and_functional_pathways_2
Genes (5): MSH2 BRCA1 BARD1 MRE11 RECQL4

Column: DataSheet_1.docx-0-Table_S1_DDR_genes_and_functional_pathways_3
Genes (8): CHEK2 FANCI ATM BRIP1 NTHL1 PALB2 BRCA2 MSH2

Column: DataSheet_1.docx-0-Table_S1_DDR_genes_and_functional_pathways_4
Genes (8): ATR ATM BLM WRN RAD51D NTHL1 FANCI MRE11

Column: DataSheet_1.docx-0-DDR
Genes (7): MUTYH BRCA2 BLM BRIP1 BRCA1 MLH1 NTHL1

Column: DataSheet_1.docx-0-HR
Genes (8): RECQL4 CHEK2 MUTYH PALB2 ATM PMS2 MLH1 BARD1

Column: Table_2.xlsx-Supplement_Table_2-Gene
Genes (16): CHEK2 RAD51D MSH2 BRIP1 MUTYH MLH1 BRCA2 BRCA1 WRN PMS2 MSH6 ATM PALB2 BARD1 NTHL1 MRE11
